Paper: PMC12627802
Gene lists read by software from the paper's tables and supplementary files (Rummagene). Names were converted to human gene symbols, whatever the organism studied; row order is not kept.

Column: 41541_2025_1291_MOESM1_ESM.pdf-1-Marker
Genes (9): CD19, CD4, CD5, CD8A, IL17A, KLRB1, SPN, TLR2, TLR4
